Paper: PMC12838593
Source: Rummagene, which extracts columns of genes from supplementary tables. Genes are given as human symbols even where the study used another organism, and not in the table's order.

Column: biomolecules-16-00003.nxml-Table_1-Gene_Name
Genes (7): TFAM, NRF1, IL10, IL6, HMGCR, SCD, SREBF1
